Paper: PMC5411331
Gene lists read by software from the paper's tables and supplementary files (Rummagene). Names were converted to human gene symbols, whatever the organism studied; row order is not kept.

Column: nihms788656.nxml--mRNA_over-expressed_in_lonely_Individuals
Caption: and under-expressed mRNAs in lonely individuals, their GO and fold-change information are listed in **Table 2**GeneSymbolCARTPTUCHL1ATP6V1E1GLRBGAP43RCN2ASPHPAMTAC1SFRP5
Genes (10): ASPH ATP6V1E1 CARTPT GAP43 GLRB PAM RCN2 SFRP5 TAC1 UCHL1
